Paper: PMC8219412
Gene lists read by software from the paper's tables and supplementary files (Rummagene). Names were converted to human gene symbols, whatever the organism studied; row order is not kept.

Column: ECAM2021-9962224.nxml--Gene_name
Caption: 6 DEPs verified by ELISA were largely similar to those identified via iTRAQ analysis (**Table 4**)  Selected six serum differential proteins quantitative results in iTRAQ and ELISA analysesTPM4TMSB4XTAGLN2PFN1NOTCH2NOTCH3
Genes (6): TAGLN2, NOTCH3, TPM4, TMSB4X, NOTCH2, PFN1
